Source: Rummagene, which extracts columns of genes from supplementary tables. Genes are given as human symbols even where the study used another organism, and not in the table's order.

Genes (47): NEK7, FUT8, DACH1, CMTM1, PTEN, TANC2, UTY, HELQ, SLC30A7, MIDN, FCHSD2, SNX13, ENPP2, EDRF1, CADM1, MEIS2, KIDINS220, WDR7, FRMD3, WASL, TBC1D5, GTF2A1, ARL13B, RAB5A, ATXN2, TRAPPC9, PPP2R3A, GRIA4, TTC7B, MCF2L2, CFAP251, MZT1, ACVR2A, NOMO2, C2CD5, ARGLU1, RALGAPA2, SLC25A20, CCDC18, OSBPL3, KAT7, RAF1, ITIH5, LRRFIP2, MLLT3, EIF3E, EHMT2
Column: v1.xml-Table_1-Gene

Paper: PMC3173982
